Paper: PMC8784611
Source: Rummagene, which extracts columns of genes from supplementary tables. Genes are given as human symbols even where the study used another organism, and not in the table's order.

Column: mmc4.xlsx-Vascular-Unnamed_0
Caption: by using the Benjamini-Hochberg procedure.65 Differentially expressed genes from this analysis is included in **Table S3**  Table S3. Spatial COVID DEGs by tissue types
Genes (19): HSPB1, UBC, GNAS, CD81, FLNA, ACTB, A2M, B2M, HSPA1A, CLU, SERPING1, TPM1, C1S, COL3A1, C1R, MCAM, FN1, ACTA2, MFGE8

Column: mmc4.xlsx-Alveolar-Unnamed_0
Caption: by using the Benjamini-Hochberg procedure.65 Differentially expressed genes from this analysis is included in **Table S3**  Table S3. Spatial COVID DEGs by tissue types
Genes (38): IFITM2, ID1, TYMP, GNAS, IFITM1, C1R, CD81, CD163, IL6, CD74, FN1, LY6E, SPP1, COL1A1, COL6A3, A2M, OAZ1, COL1A2, HSP90B1, C1QA, CTSS, ACTB, IFI6, SERPING1, THBS1, CD44, CD68, SOD2, COL3A1, HSPA1A, C1QB, HSPB1, CD63, S100A8, B2M, CCL2, S100A9, IFI27

Column: mmc4.xlsx-LargeAirway-Unnamed_0
Caption: by using the Benjamini-Hochberg procedure.65 Differentially expressed genes from this analysis is included in **Table S3**  Table S3. Spatial COVID DEGs by tissue types
Genes (61): CD9, CXCL6, ID1, KRT19, SAA1, ITGB4, IFIT3, KRT17, EGFR, GNAS, STAT1, CLU, SLC1A5, CCL2, CXCL1, MMP1, PKM, IFI6, SOD2, IGFBP3, CAPN2, B2M, MUC5B, LCN2, CCL20, APP, TNFSF10, CD81, LIF, TXNIP, CD44, MX1, HSPA1A, TYMP, CXCL8, SERPING1, DDIT4, LAMB3, ALDOA, TNFAIP3, CD63, LY6E, KRT5, HSPB1, CD164, IRF7, BST2, CSF1, CD74, MUC5AC, VEGFA, APOL6, IFI27, S100A9, STAT6, MUC4, IFITM1, OAS3, NFKBIA, ISG15, CFB

Column: mmc4.xlsx-LogisticRegression_Result_Genes-Genes
Caption: by using the Benjamini-Hochberg procedure.65 Differentially expressed genes from this analysis is included in **Table S3**  Table S3. Spatial COVID DEGs by tissue types
Genes (154): EIF4EBP1, MIB1, FH, SLC16A2, PSMB2, LTB, DDIT3, VSIR, THBD, PDGFB, APC, MLH1, ATRX, RORA, NDC1, PTCD2, SLC39A6, PBX1, CCL16, ERCC3, NDUFB11, PTEN, ITGAE, PLOD2, SIRPB2, MAPK8, POU2F2, FANCA, UBE2C, MICA, PCK2, PBK, RAG1, TNFRSF10D, FCGR1A, IKBKG, BST1, GNLY, NRAS, NKG7, SLC7A5, TRAF1, NDUFA7, PLD1, ADA, HSPA1A, ENG, SMC3, UQCR11, CHIT1, ME2, CT45A1, LCOR, RB1, SNAI1, HELLS, KITLG, CEACAM3, ANKRD28, BCAT1, PPP3R1, MAPK11, RAD50, TOP2A, SOCS1, DUSP10, FOS, LAIR2, SFRP4, E2F4, MAP3K8, IFNLR1, PSAT1, CC2D1B, TYMS, CCL11, PVR, CYFIP2, ENDOG, ADORA2A, IER3, NDUFA6, WIF1, PDCD1, RAF1, GPT, FLT3LG, IL33R, CCR1, EFNA1, COL5A2, RIPK3, MAGEA12, CSF3R, LY96, PLK1, TGFBR1, WEE1, PFKFB3, SF3A3, HDAC3, BAGE, LAT, FZD5, CXCL11, TBXAS1, HSD11B1, IL17RA, FANCL, PSMB10, LTBR, GATA2, CCNA2, SPOP, IL10RB, ULBP2, CD276, TNFAIP6, PLA2G2A, SFRP1, FOXM1, MCM5, CFD, PRF1, ATF2, MRM2, ATM, FOXO4, IL6, EPM2AIP1, ACVR1B, PSEN1, STK11IP, AFDN, MAPK14, CCL5, PSMC4, TWF1, ITGAX, THBS1, SFTPC, PAX8, SIGIRR, NDUFB7, SELL, LAMC3, NUPR1, ID1, STAG2, CAPN2, PRDM1, PLA2G4F, KRAS, HMGA1
